Source: Rummagene, which extracts columns of genes from supplementary tables. Genes are given as human symbols even where the study used another organism, and not in the table's order.

Genes (5): AKR1C1, ABCF2, PGR, CD99, SLC40A1
Column: antioxidants-11-00663.nxml--Protein_Regulated_by_NRF2

Paper: PMC9027335
